Gene lists read by software from the paper's tables and supplementary files (Rummagene). Names were converted to human gene symbols, whatever the organism studied; row order is not kept.

Genes (30): APOB APOE BAZ1B BCAM BCL7B CBLC CELSR2 CXCL12 FAM174A HAVCR1 HMGCR LDLR LDLRAP1 LPL MACO1 MLXIPL MYBPHL MYLIP NCAN NECTIN2 PAFAH1B1 PAFAH1B2 PCSK9 SEZ6L SIK3 SORT1 TM6SF2 TOMM40 WDR12 ZPR1
Column: 41467_2021_26761_MOESM6_ESM.xlsx-Sheet1-Supplementary_Data_3_PTVs_identified_in_the_30_lipid_CAD_GWAS_genes_through_exome_sequencing_of_302_331_UK_Biobank_participants; 41467_2021_26761_MOESM11_ESM.xlsx-Sheet1-Unnamed_1; 41467_2021_26761_MOESM7_ESM.xlsx-Sheet1-Unnamed_1; 41467_2021_26761_MOESM12_ESM.xlsx-Sheet1-Unnamed_1; 41467_2021_26761_MOESM5_ESM.xlsx-Sheet1-Supplementary_Data_2_A_priori_evidence_for_lipid_CAD-relevant_biological_functions_of_the_candidate_lipid_genes_under_study
Caption: We first studied pairwise effects between the **3**  Supplementary Data 3

Genes (26): APOB APOE BAZ1B BCAM BCL7B CBLC CXCL12 FAM174A HAVCR1 HMGCR LDLR LPL MLXIPL MYBPHL MYLIP NCAN NECTIN2 PAFAH1B1 PAFAH1B2 PCSK9 SEZ6L SIK3 TM6SF2 TOMM40 WDR12 ZPR1
Column: 41467_2021_26761_MOESM4_ESM.xlsx-Sheet1-Unnamed_1; 41467_2021_26761_MOESM11_ESM.xlsx-Sheet1-Unnamed_4; 41467_2021_26761_MOESM10_ESM.xlsx-Sheet1-Unnamed_4
Caption: three parallel approaches: first, we extracted protein-truncating variants (PTVs) from whole-exome sequencing data of 302,33**1**  Supplementary Data 1

Genes (29): APOB APOE BAZ1B BCAM BCL7B CBLC CELSR2 CXCL12 FAM174A HAVCR1 HMGCR LDLR LDLRAP1 LPL MACO1 MLXIPL MYBPHL MYLIP NCAN NECTIN2 PAFAH1B1 PAFAH1B2 PCSK9 SEZ6L SIK3 SORT1 TM6SF2 TOMM40 WDR12
Column: 41467_2021_26761_MOESM13_ESM.xlsx-Sheet1-Unnamed_1
Caption: < 0.005, proposing them as GIs that differentially impact cellular LDLc uptake (Supplementary Data **10**)  Supplementary Data 10

Genes (29): APOE BAZ1B BCAM BCL7B CBLC CELSR2 CXCL12 FAM174A HAVCR1 HMGCR LDLR LDLRAP1 LPL MACO1 MLXIPL MYBPHL MYLIP NCAN NECTIN2 PAFAH1B1 PAFAH1B2 PCSK9 SEZ6L SIK3 SORT1 TM6SF2 TOMM40 WDR12 ZPR1
Column: 41467_2021_26761_MOESM13_ESM.xlsx-Sheet1-Unnamed_2
Caption: < 0.005, proposing them as GIs that differentially impact cellular LDLc uptake (Supplementary Data **10**)  Supplementary Data 10

Genes (25): APOB APOE BAZ1B BCAM BCL7B CBLC CXCL12 FAM174A HAVCR1 HMGCR LDLR LPL MLXIPL MYBPHL MYLIP NCAN NECTIN2 PAFAH1B1 PAFAH1B2 PCSK9 SIK3 TM6SF2 TOMM40 WDR12 ZPR1
Column: 41467_2021_26761_MOESM10_ESM.xlsx-Sheet1-Unnamed_1
Caption: pairwise genetic effects using 28 lipid/CAD GWAS lead SNPs representing the 30 loci in 3**7**  Supplementary Data 7

Genes (28): APOB APOE BAZ1B BCAM BCL7B CBLC CELSR2 CXCL12 FAM174A HAVCR1 HMGCR LDLR LDLRAP1 MACO1 MLXIPL MYBPHL MYLIP NCAN NECTIN2 PAFAH1B1 PAFAH1B2 PCSK9 SEZ6L SIK3 SORT1 TM6SF2 WDR12 ZPR1
Column: 41467_2021_26761_MOESM9_ESM.xlsx-Sheet1-Unnamed_2
Caption: PTVs in PCSK9 and APOB individually reduced mean plasma LDLc by 34.5 mg/dl and **6**  Supplementary Data 6

Genes (17): APOB APOE BCAM CELSR2 CXCL12 HAVCR1 HMGCR LDLR LDLRAP1 MLXIPL MYBPHL MYLIP NCAN NECTIN2 PAFAH1B1 PCSK9 SORT1
Column: 41467_2021_26761_MOESM14_ESM.xlsx-Sheet1-Unnamed_1
Caption: based coRNAi replication experiments which validated 20 of these GIs (Table 2, Supplementary Data **11**)  Supplementary Data 11

Genes (16): HAVCR1 HMGCR LDLR LDLRAP1 LPL MACO1 MLXIPL MYLIP NCAN NECTIN2 PAFAH1B1 SEZ6L SIK3 SORT1 TOMM40 ZPR1
Column: 41467_2021_26761_MOESM14_ESM.xlsx-Sheet1-Unnamed_2
Caption: based coRNAi replication experiments which validated 20 of these GIs (Table 2, Supplementary Data **11**)  Supplementary Data 11

Genes (29): APOB APOE BAZ1B BCAM BCL7B CBLC CELSR2 CXCL12 FAM174A HAVCR1 HMGCR LDLR LDLRAP1 LPL MACO1 MLXIPL MYBPHL MYLIP NCAN NECTIN2 PAFAH1B1 PAFAH1B2 PCSK9 SEZ6L SIK3 SORT1 TM6SF2 WDR12 ZPR1
Column: 41467_2021_26761_MOESM8_ESM.xlsx-Sheet1-Unnamed_1
Caption: Single-gene PTV burden testing identified three genes that were significantly associated (Bonferroni-corrected p < 0.0**5**)  Supplementary Data 5

Genes (29): APOB APOE BAZ1B BCAM BCL7B CBLC CXCL12 FAM174A HAVCR1 HMGCR LDLR LDLRAP1 LPL MACO1 MLXIPL MYBPHL MYLIP NCAN NECTIN2 PAFAH1B1 PAFAH1B2 PCSK9 SEZ6L SIK3 SORT1 TM6SF2 TOMM40 WDR12 ZPR1
Column: 41467_2021_26761_MOESM8_ESM.xlsx-Sheet1-Unnamed_2
Caption: Single-gene PTV burden testing identified three genes that were significantly associated (Bonferroni-corrected p < 0.0**5**)  Supplementary Data 5

Genes (12): APOB BCAM CELSR2 CXCL12 HAVCR1 LDLR LDLRAP1 MLXIPL MYBPHL NCAN PAFAH1B1 PCSK9
Column: 41467_2021_Article_26761.nxml--GI_Gene_Pair
Caption: to efficiently downregulate mRNA or protein levels of its respective target gene (Supplementary Data **2**)  Pairwise GIs identified and validated through coRNAi to impact LDLc uptake into cellsGene2HMGCRLDLRNCANSIK3TMEM57SEZ6LLDLRAP1MLXIPLSORT1TOMM40TOMM40*LPLPAFAH1B1

Genes (12): HMGCR LDLR LDLRAP1 LPL MACO1 MLXIPL NCAN PAFAH1B1 SEZ6L SIK3 SORT1 TOMM40
Column: 41467_2021_Article_26761.nxml--Unnamed_1

Paper: PMC8571362
